Gene lists read by software from the paper's tables and supplementary files (Rummagene). Names were converted to human gene symbols, whatever the organism studied; row order is not kept.

Genes (5): CD163, CD4, FCGR1A, PTPRC, CD8A
Column: jci-136-198387-s287.pdf-2-Marker

Genes (11): PDGFA, COL9A3, TNMD, COL21A1, COL22A1, COL26A1, MMP16, MMP7, COL17A1, COL9A2, COL4A5
Column: jci-136-198387-s289.xlsx-Supp_Fig_1H-Unnamed_0

Paper: PMC12721891
